Paper: PMC6465362
Source: Rummagene, which extracts columns of genes from supplementary tables. Genes are given as human symbols even where the study used another organism, and not in the table's order.

Column: 41467_2019_9828_MOESM7_ESM.xlsx-Sheet_1-Supplementary_Data_4_Genes_that_are_downregulated_at_least_2_5_log2-fold_when_inside_PMDs
Caption: in breast cancer. Four hundred genes were downregulated at least 2.5 log2-fold (Supplementary Data **4**)  Supplementary Data 4
Genes (366): CDC14B, OR52E8, KLRG1, PSG2, C11orf21, ZNF214, IRX2, GAGE2C, INSM1, KRT19, PLA2G2A, SYT13, EPGN, BACE2, MTUS2, PPP1R14C, PCDHAC1, VWA3A, GNG4, RPL39L, OGDHL, NRXN3, ADRA1B, SPATA31A6, UMOD, TTC22, RDM1, DDX53, TMEM231, SLC7A14, PRAME, PMEPA1, TRPA1, PADI2, UGT2B28, PKP2, ROR2, ACE2, LDAH, NLRP5, SDR42E1, ZNF667, ZNF606, MICA, TNC, SERPINB7, RNF212, OR52E6, LYVE1, CSH1, FCN2, GSDMC, THPO, PCDHA12, KRTAP21-2, FER1L6, CFAP54, PLIN5, C1orf167, TRPC1, PEG10, PRAMEF5, ADAMTS17, CA3, TSPAN8, RLN2, GRID1, DPPA2, HMGCLL1, PTCHD1, LYPD5, LGI2, APCDD1, RASSF10, KCNK1, PAPPA2, RANBP3L, OPHN1, JAKMIP3, MESP2, OR10A6, MAPK15, KCNK10, NEUROD1, TMSB15A, OR52E5, TMPRSS6, SACK1E, PLEKHA6, ZFP28, GAS1, FUT9, ZC2HC1A, GBP2, TMPRSS13, H2BC26, GSTP1, FZD8, CNTN3, TXNRD3, PNCK, ZNF285, OR52E4, SLC7A4, PRIMA1, PNMT, H1-3, ZNF334, DPYSL4, PCDHA13, NUGGC, AFP, AGTR1, S100A7A, KAZN, TMPRSS4, FETUB, CA6, TTPA, SPACA4, CD19, APOL3, ZFP69, CST4, MAGEA11, SOX5, SESN3, DRD2, LGALS9C, PI15, PRAMEF6, HRCT1, CDSN, ATP1B4, POTEI, PRR20B, OR52N1, MRAP2, CNGA2, MAP10, ERAS, KNDC1, PIP, JRKL, FAM167A, KRT4, KRTAP10-2, ZNF844, PCDHA11, ZNF879, BMP7, UGT2B4, CYP4X1, MYH15, TCAF2, SPESP1, RCN1, DKK1, CEACAM6, FGF10, TNFRSF17, TPSG1, MALRD1, TM4SF18, BMP5, CYP21A2, TRDMT1, ACBD7, SCAND3, CAPN13, HCRTR2, SLC35F3, PSG3, TRIM58, TOX, FGG, UGT3A1, NALF2, GCNT4, RBPJL, DSG3, SRSF8, EVC, EIF5B, GLB1L2, CBR1, KRTAP10-11, MYRFL, CXCL13, CPA4, ESX1, B3GAT1, SRRM4, SLAIN1, CLPS, CCNJL, RBP2, ZSCAN18, CYFIP2, CD3G, CYP2B6, FYB2, TMPRSS11D, RGS7, OLAH, KLK6, TH, KLK12, DMRT2, FAM90A23, CLDN8, STK32B, TRIM49D2, AMER2, RAB3B, IL20, SDHAF3, LEP, C19orf18, TRPM8, TMEFF1, MAGEB1, PRAMEF4, ALKBH3, EYA2, FGFBP2, FTMT, TRIM4, ANKRD30A, ATP6V1B1, TCL1B, FCGBP, IDO1, ADRA2C, ZNF229, AGR3, CTAG2, P2RX6, POTEF, NDP, GPR171, PRXL2C, TFAP2C, LMOD2, SLC1A6, ASS1, TPH1, CNTN1, PCDHA6, POTEJ, TMEM64, PSTPIP1, DSEL, AZGP1, HTN1, CCDC50, MT1E, CDCA7L, LRRC31, PCDHA1, SEMA5A, EXO5, PLP1, RBP4, FSCB, SORCS2, MT1G, KLHDC9, ASTN1, CLDN22, PCDHAC2, DNER, SPMIP5, TRPV3, ZNF22, TNFRSF6B, TEKT1, OR56A3, PTPRZ1, PABPC5, MARCHF11, STK32A, IRX4, IGSF1, EFS, KRTAP10-10, GP6, CAPN14, PLEKHG1, CST6, UGT8, MS4A8, CORO6, UGT2B15, SLC22A17, MNX1, KRTAP9-4, OR10AD1, POU4F1, OBP2B, MAGEB4, ZNF135, KLHL1, SULT4A1, FAM135B, MSANTD3, SLCO6A1, UTS2B, CASQ2, PNLIPRP3, AWAT1, H2BC9, FBXO27, HSPB8, KLK13, KCNE4, ZDBF2, EHD3, WDR17, OR51B5, CDH8, SORCS3, TEX13B, H4C8, ZNF471, TMEM179, CPA3, PRSS16, FOXQ1, NCK2, ZNF439, PNMA3, CHRM1, NLRP2, C17orf107, GALNT14, LRAT, MINDY4, HMGCS2, PTPRQ, CLDN2, NCCRP1, SVOP, UGT2B11, CLIC6, SYN3, TTC6, ANKS6, TUSC3, VGLL1, CXCL9, DCDC1, RORC, OLFM3, OXGR1, HENMT1, CALB1, DSC3, STAC2, PKIA, PRLHR, H2AC8, DGKI, ZNF391, KLHL34, MSRA
